Paper: PMC12304681
Source: Rummagene, which extracts columns of genes from supplementary tables. Genes are given as human symbols even where the study used another organism, and not in the table's order.

Column: BNEO_NEO-2024-000524-mmc1.xlsx-KASUMI_VHKD_DROPOUT_TEST_gene_s-id; BNEO_NEO-2024-000524-mmc1.xlsx-SKNO_VHKD_Dropout_gene_summary-id
Genes (485): CAMK2G MAST4 ATM MARK2 RPS6KB1 PHKG2 BMPR2 POMK PAK6 CAMK2D RIOK3 PRKCG TNK1 PSKH1 MAP3K13 CSK PCNA STK17A SMG1 PNCK ERBB4 EPHA4 RPA3 TSSK6 MAPK3 TGFBR2 STK33 MAK DCLK2 PKMYT1 FGFR3 NLK PTK2 RNASEL PASK MAP2K3 FLT4 TYK2 PRKD1 WHR1 AKT3 DAPK2 TIE1 AK2 EPHA6 STK32A CDK9 CDKL1 MLKL PAK5 ACVRL1 PRKCZ PRKD3 TXK CLK1 PDK1 PTK7 BUB1B PTK6 CSNK2A2 LRRK2 NIM1K ULK1 NPR1 NTRK2 PDK3 IGF1R MOS ACVR2A LIMK2 PRKD2 CDK7 CDC42BPB CDK11A IRAK2 GAK HIPK4 NEK4 MKNK2 PRKG2 PLK1 PRKAA1 MAST2 NEK1 TEK ADCK2 STK10 NEK7 EPHA2 CASK FER RPS6KA2 PAK4 CSNK1G3 MAP3K3 MAPK9 MAP3K9 ROCK1 KDR TRPM6 TAOK2 CDK5 MAST3 NEK11 AURKC ACVR1B CDC42BPG PINK1 ERN1 MAP3K2 LIMK1 CSNK1G2 ARAF SGK1 STK3 CSF1R CAMK1D CSNK1E RIOK1 PDPK1 COQ8B PIM2 TSSK1B SRMS RYK AURKB STK32B TNNI3K FES STK24 MAP3K4 HIPK2 EPHB4 STK4 MYO3B CIT MAP4K3 RPS6KA1 RET CSNK1A1 EGFR RPS6KB2 MAP2K7 STK26 JAK3 CILK1 HIPK3 EPHA5 TBK1 CDK16 PRKCQ CLK3 LCK NRK DCLK1 MAPK11 LTK KIT MKNK1 CAMK2A LATS1 NUAK2 GRK3 MAP2K1 DYRK2 PRKG1 MAP2K4 KALRN TRIO PKN2 WNK4 MAP3K1 WEE1 MAPK15 CDK3 ILK DSTYK SRC MAP4K4 IKBKE GRK4 MAP2K5 EPHB2 BRAF MET PAK3 MST1R PIM3 MARK3 CDKL3 KSR1 CAMKK1 WNK3 SCYL2 MAPKAPK2 PRKDC LMTK2 ROR1 CDKL5 BUB1 MYO3A PHKG1 TRPM7 IRAK4 MATK NTRK1 AK3 ADCK5 FLT3 CHUK MAPK6 EPHB6 SGK3 NRBP1 PRKCI PBK MAPK7 CDK10 CDKL4 TTBK2 PLK2 TAOK3 WEE2 BRSK1 LMTK1 PDGFRA RIPK2 PLK4 TESK1 CDK2 ALK EIF2AK1 MAPK10 STK36 NTRK3 GRK2 CDK18 CDC42BPA CDK12 ULK4 FGFR1 ULK3 FGFR4 PRKACG BCR PRKCE IRAK3 FRK ABL1 IKBKB STK38L SBK2 CSNK1G1 CAMK4 ZAP70 FGFR2 JAK2 FASTK BMPR1B PAK2 STK40 WNK1 CHEK2 MAPKAPK5 DAPK1 AAK1 EPHA10 MARK1 SNRK MAPKAPK3 PDIK1L WNK2 VRK3 PKN1 KSR2 RAF1 COQ8A CLK2 PAK1 SCYL3 CAMKV EIF2AK3 MINK1 MAP3K11 ABL2 PRKCH IRAK1 GSK3B TBCK INSRR STK32C MYLK4 MAP3K7 ACVR1 MUSK SIK3 STKLD1 MAP2K6 MAP3K6 TTK PKN3 NEK2 GCK SGK2 TLK2 TRIB2 PLK3 CDKL2 TSSK4 MAP4K1 STYK1 HIPK1 MAP3K14 ULK2 FLT1 NEK10 SPEG TEX14 MELK MAP3K20 TNIK MAP3K8 MAPK12 DAPK3 BTK MAPK8 RPS6KA3 MERTK TEC EIF2AK2 EPHB1 TSSK2 AXL MARK4 PRKX CDC7 LMTK3 MAP3K5 RPL9 TESK2 AKT2 TRIB3 EPHB3 RIPK4 LYN MAP2K2 NUAK1 AK1 OBSCN MAP3K10 CDK14 CAMK1 PIK3R4 SCYL1 PIM1 TLK1 RPL23A CHEK1 EEF2K POLR2A PRKAA2 CDK15 FGR MAP3K12 ERBB2 NEK5 SRPK3 NEK8 AMHR2 CDK6 STK31 CAMK2B MAST1 ROCK2 STK35 ITK GUCY2F JAK1 VRK2 BMP2K MASTL RSKR PDK4 STK17B ANKK1 MYLK3 EPHA7 EIF2AK4 SIK1 PRKACA RPS6KA6 TRIB1 CDK4 INSR TYRO3 CDK17 MOK ADCK1 UHMK1 PDGFRB CDK13 STRADA MAPK13 LATS2 EPHA3 TRRAP AKT1 BRSK2 TAOK1 MAPK14 SLK CDK1 CAMK1G LRRK1 CDK20 NEK9 AURKA GSK3A DYRK1B DYRK1A BLK FYN PRKCD MAP4K5 CSNK1D POLR2D MYLK2 ERBB3 YES1 ROS1 NRBP2 MAPK1 RIPK1 SYK CAMKK2 ROR2 OXSR1 STK25 RIOK2 DCLK3 PRKCA PTK2B CSNK2A1 GRK5 TNK2 DMPK MTOR PRKCB CDK11B NPR2 PRP4K STK39 TTBK1 NEK3 BMPR1A GRK6 STK16 RPS6KA5 STK38 SIK2 ATR SBK1 RPS6KA4 TTN VRK1 EPHA1 CLK4 RIPK3 TSSK3 STK11 DDR1 RPS6KL1 EPHA8 HUNK NEK6 DDR2 ACVR1C DYRK4 GUCY2D DYRK3 PDK2 PRKACB PSKH2 SBK3 HCK
